Paper: PMC9161093
Source: Rummagene, which extracts columns of genes from supplementary tables. Genes are given as human symbols even where the study used another organism, and not in the table's order.

Column: fgene-13-864578.nxml--B
Caption: than rejection with the immune checkpoints CTLA4, TNFSF4, TNFSF18, CD80, ICOSLG, LILRB1 and CD200 (**Table 1**)  Mutual-exclusivity analysis between MCM10 and multiple-immune checkpoints in ovarian cancerCTLA4TNFSF4TNFSF18CD80ICOSLGLILRB1CD200NECTIN2LILRB2CD86PVRCD274PDCD1LG2HAVCR2HHLA2VSIRCD276TNFRSF14CD47CD48TNFRSF9LGALS9VTCN1CD70TNFSF9
Genes (25): CD200, CD274, CD276, CD47, CD48, CD70, CD80, CD86, CTLA4, HAVCR2, HHLA2, ICOSLG, LGALS9, LILRB1, LILRB2, NECTIN2, PDCD1LG2, PVR, TNFRSF14, TNFRSF9, TNFSF18, TNFSF4, TNFSF9, VSIR, VTCN1
